Paper: PMC6088103
Source: Rummagene, which extracts columns of genes from supplementary tables. Genes are given as human symbols even where the study used another organism, and not in the table's order.

Column: mmc1.xlsx-Related_Genes-markerNames; mmc1.xlsx-Ref_for_Disease-Gene_Relation-markerNames
Caption: Supplementary data 1
Genes (1627): A2M, ABAT, ABCA1, ABCA12, ABCA2, ABCA5, ABCA7, ABCB1, ABCC1, ABCC9, ABCG1, ABCG2, ABCG4, ABCG5, ABL1, ABO, ACAT1, ACAT2, ACE, ACHE, ACIN1, ACMSD, ACO1, ACO2, ACTA2, ADAM10, ADAM12, ADAM17, ADAM30, ADAM9, ADAMDEC1, ADAMTS1, ADAP1, ADCY1, ADCYAP1, ADIPOQ, ADIPOR1, ADK, ADNP, ADORA1, ADORA2A, ADRA2A, ADRA2B, ADRB1, ADRB2, AGER, AGPS, AGRN, AGT, AGTR1, AGTR2, AHCY, AHR, AHSG, AIF1, AIFM1, AK1, AKAP9, AKR7A2, AKT1, AKT1S1, ALAS1, ALB, ALDH1A2, ALDH2, ALDH5A1, ALDOA, ALOX12, ALOX15, ALOX5, ALOX5AP, ALPL, AMBP, AMBRA1, AMD1, ANG, ANGPT1, ANK1, ANK3, ANP32A, ANXA1, ANXA5, AOC3, APBA1, APBA2, APBA3, APBB1, APBB2, APBB3, APC, APCS, APEX1, APH1A, APH1B, APLP1, APLP2, APOA1, APOA4, APOA5, APOB, APOC1, APOC2, APOC3, APOC4, APOD, APOE, APP, AQP1, AQP4, AR, ARC, ARG1, ARG2, ARL6IP5, ARMS2, ARPC2, ARPC3, ARPP19, ARRB2, ARSA, ARTN, ASAH1, ASS1, ASTN2, ATF2, ATF3, ATF4, ATF6, ATG5, ATP5F1A, ATP5PO, ATP6V1B2, ATP7A, ATP7B, ATP8B4, ATXN1, AVP, AZU1, B2M, BACE1, BACE2, BAD, BAG5, BAIAP2, BAK1, BAX, BBC3, BCHE, BCL2, BCL2L1, BCL2L11, BCL2L2, BDKRB1, BDKRB2, BDNF, BECN1, BGLAP, BGN, BICC1, BIN1, BLMH, BLVRA, BMAL1, BMAL2, BMP4, BMP6, BPTF, BRCA1, BSG, BTNL2, C1QA, C1R, C3, C4A, C4B, C4BPA, C5AR1, C9orf72, CA2, CA3, CACYBP, CALB1, CALCA, CALCOCO2, CALHM1, CALHM2, CALHM3, CALM3, CALML5, CALR, CAMK1, CAMK2A, CAPN1, CAPN2, CARD8, CARTPT, CASK, CASP1, CASP12, CASP2, CASP3, CASP4, CASP5, CASP6, CASP7, CASP8, CASP9, CASR, CASS4, CAST, CAT, CAV1, CAV2, CAV3, CBL, CBS, CCDC85C, CCDC88A, CCKAR, CCL15, CCL2, CCL3, CCL4, CCL5, CCL8, CCN2, CCNB1, CCNC, CCND1, CCNE1, CCNG1, CCR1, CCR2, CCR3, CCR4, CCR5, CCS, CD14, CD200, CD200R1, CD244, CD2AP, CD33, CD36, CD38, CD3D, CD4, CD40, CD40LG, CD5, CD59, CD74, CDC25A, CDC25B, CDC25C, CDC42, CDH2, CDH23, CDK1, CDK2, CDK4, CDK5, CDK5R1, CDK5R2, CDK5RAP2, CDK7, CDK8, CDKN1A, CDKN1B, CDKN2A, CDNF, CEBPA, CEBPB, CEBPD, CELF2, CETP, CFH, CFL1, CFLAR, CFTR, CH25H, CHAT, CHCHD10, CHCHD2, CHEK1, CHEK2, CHGA, CHGB, CHI3L1, CHIT1, CHMP2A, CHMP2B, CHN1, CHRFAM7A, CHRM1, CHRM2, CHRNA3, CHRNA4, CHRNA7, CHRNB2, CIB1, CIZ1, CKB, CLDN11, CLEC3B, CLIC1, CLK1, CLN3, CLOCK, CLPTM1, CLSTN1, CLSTN3, CLU, CNDP1, CNP, CNR1, CNR2, CNTF, CNTN2, CNTN4, CNTNAP1, CNTNAP2, COL1A1, COL25A1, COL6A1, COMT, COPS5, CORT, COX15, COX4I1, COX5A, CP, CR1, CRAT, CREB1, CREBBP, CRH, CRHR1, CRMP1, CRP, CRTC1, CRYAB, CSF1, CSF1R, CSF2, CSF3, CSNK1D, CSNK2A2, CSPG4, CST3, CSTB, CSTF2T, CTF1, CTH, CTNNA3, CTNNB1, CTNND1, CTNND2, CTRL, CTSB, CTSD, CTSG, CTSL, CTSS, CTSZ, CUTA, CX3CL1, CX3CR1, CXCL1, CXCL10, CXCL12, CXCL8, CXCL9, CXCR2, CXCR3, CXCR4, CYBB, CYCS, CYFIP2, CYP11A1, CYP19A1, CYP1A1, CYP27A1, CYP2C19, CYP2C9, CYP2D6, CYP2J2, CYP3A4, CYP46A1, CYP7B1, CYSLTR1, DAB1, DAPK1, DAPK3, DAXX, DBH, DBI, DBN1, DCHS2, DCN, DCX, DCXR, DDAH1, DDB1, DDIT3, DDIT4, DDOST, DDX39B, DEFB1, DHCR24, DIO1, DIO2, DKK1, DKK3, DLG1, DLG3, DLG4, DLL1, DLST, DLX4, DMD, DNAJC5, DNM1, DNM1L, DNM2, DNMBP, DNMT1, DNMT3A, DNMT3B, DNTT, DOCK2, DOCK3, DOCK8, DPP4, DPYSL2, DRD1, DRD2, DRD3, DRD4, DRD5, DSC1, DTNBP1, DUSP22, DVL1, DVL2, DYRK1A, DYRK2, E2F1, ECE1, ECE2, ECHDC3, EDN1, EDNRA, EDNRB, EEF1A1, EEF2, EEF2K, EFCAB13, EFHD2, EFNA1, EGF, EGFR, EGR1, EID1, EIF2AK2, EIF2AK3, EIF2AK4, EIF2S1, EIF4E, ELAVL2, ELAVL4, ENO1, ENO2, ENPEP, ENPP2, ENSA, ENTPD2, EP300, EPG5, EPHA1, EPHA4, EPHB2, EPHX1, EPM2A, EPO, ERBB2, ERBB4, ERCC2, ERG, ERLIN2, ERN1, ERVW-1, ESR1, ESR2, ETS2, EXOC3L2, F12, F2, F2RL1, F2RL3, F3, F5, F7, FAAH, FABP3, FADS2, FAM3C, FAS, FASLG, FBXL2, FBXO2, FCGR2B, FDPS, FEN1, FERMT2, FFAR1, FGA, FGF1, FGF2, FGF20, FGF9, FIS1, FKBP1A, FKBP4, FKBP5, FLOT1, FLT1, FMR1, FN1, FOCAD, FOLH1, FOS, FOXN3, FOXO3, FPR1, FPR2, FSHR, FTH1, FTMT, FTO, FURIN, FXN, FYN, FZD1, FZD5, FZD8, G6PD, GAB2, GABRA2, GAD1, GAD2, GADD45GIP1, GAL, GALR2, GAP43, GAPDH, GAS6, GAS7, GATA1, GBA1, GC, GDF11, GDF15, GDNF, GFAP, GFRA1, GGA1, GGA3, GH1, GHRH, GIP, GJA1, GLI1, GLO1, GLP1R, GLRX, GLS, GLS2, GLUL, GMFB, GNAI1, GNAS, GNB3, GNMT, GNRH1, GOLM1, GPC1, GPHN, GPR3, GPR6, GPR84, GPRASP3, GPT, GPX1, GPX4, GRB14, GRB2, GRIA1, GRIA2, GRIA3, GRIK2, GRIN1, GRIN2A, GRIN2B, GRIN2C, GRIN2D, GRIN3A, GRK2, GRK5, GRM1, GRM2, GRM5, GRN, GRPR, GSAP, GSK3A, GSK3B, GSN, GSR, GSTM1, GSTM3, GSTO1, GSTO2, GSTP1, GSTT1, GUSB, H2AX, H6PD, HADH, HAGH, HAMP, HBB, HBG2, HCN1, HCRT, HCRTR1, HCRTR2, HDAC1, HDAC10, HDAC2, HDAC3, HDAC5, HDAC6, HDC, HECTD2, HEXB, HFE, HGF, HIF1A, HK1, HLA-A, HLA-DRA, HLA-DRB1, HLA-DRB5, HM13, HMBS, HMGA1, HMGB1, HMGCR, HMOX1, HMOX2, HNMT, HNRNPA1, HNRNPDL, HNRNPK, HOMER1, HOMER2, HOMER3, HOOK3, HP, HPCA, HPRT1, HPSE, HPX, HRAS, HRH1, HRH2, HRH3, HS3ST1, HSD11B1, HSD17B1, HSD17B10, HSD3B2, HSF1, HSP90B1, HSPA1A, HSPA1L, HSPA2, HSPA5, HSPA8, HSPA9, HSPB1, HSPB6, HSPB8, HSPD1, HSPG2, HSPH1, HTR1A, HTR1B, HTR2A, HTR2C, HTR3A, HTR4, HTR6, HTRA1, HTRA2, HTT, IAPP, ICAM1, ICAM3, ICAM5, ICMT, IDE, IDO1, IFNG, IGF1, IGF1R, IGF2, IGF2R, IGFBP1, IGFBP2, IGFBP3, IGFBP7, IKBKB, IL10, IL10RA, IL11, IL12A, IL12B, IL13, IL15, IL16, IL17A, IL18, IL1A, IL1B, IL1R2, IL1RN, IL2, IL21, IL22, IL23R, IL24, IL33, IL33R, IL34, IL4, IL6, IL6R, IL6ST, INA, INPP5D, INPPL1, INS, INSR, INTS12, IP6K3, IRAK1, IRAK4, IREB2, IRS1, IRS2, ITGB1, ITGB5, ITLN1, ITM2B, ITPKB, ITPR1, ITSN1, JAK2, JCAD, JUN, KALRN, KAT2B, KAT5, KCNA3, KCNA4, KCNB1, KCNC1, KCNC4, KCND2, KCNIP3, KCNIP4, KCNJ10, KCNJ11, KCNN2, KCNQ1, KEAP1, KIF11, KIF21B, KIF5B, KISS1, KITLG, KL, KLC1, KLF2, KLF8, KLK1, KLK10, KLK15, KLK6, KLK7, KLK8, KLKB1, KMO, KRAS, KRT9, LAMA1, LAMP1, LAMP2, LARP7, LCAT, LCK, LCN2, LDHA, LDLR, LDOC1, LEP, LEPR, LGI3, LGMN, LHB, LHCGR, LIF, LIMK1, LIMK2, LINGO1, LIPA, LIPC, LIPG, LMNA, LNPEP, LOX, LOXL1, LPA, LPL, LRAT, LRP1, LRP10, LRP1B, LRP2, LRP5, LRP6, LRP8, LRPAP1, LRRK2, LRRTM3, LTA, LTF, LYZ, M6PR, MADD, MAEA, MAOA, MAOB, MAP1B, MAP2, MAP2K1, MAP2K6, MAP3K14, MAP3K5, MAPK1, MAPK10, MAPK14, MAPK3, MAPK8, MAPK8IP1, MAPK9, MAPT, MARCKS, MARK1, MARK2, MARK4, MBP, MCCC1, MDK, MDM4, ME1, MED12, MEF2A, MEF2C, MELTF, MEOX2, MEP1B, MFGE8, MFN1, MFN2, MGAT3, MGLL, MGMT, MIF, MKI67, MME, MMEL1, MMP1, MMP12, MMP13, MMP14, MMP2, MMP3, MMP7, MMP9, MOBP, MPL, MPO, MRC1, MRE11, MRTFA, MS4A4A, MS4A4E, MS4A6A, MS4A6E, MSMO1, MSN, MSR1, MSRA, MSRB1, MT-ATP8, MT-CO1, MT-CO2, MT-CO3, MT-ND1, MT-ND2, MT1F, MT1G, MT2A, MT3, MTHFD1, MTHFD1L, MTHFR, MTNR1B, MTOR, MTR, MX1, MYC, MYD88, MYG1, MYO18A, MYO5C, MYOCD, MZF1, NAE1, NAIP, NAPG, NAT8, NAV3, NCAM1, NCAPD2, NCAPH2, NCF1, NCF2, NCSTN, NDRG2, NDRG4, NDUFA13, NDUFS3, NDUFS8, NDUFV2, NECTIN2, NEDD9, NEFH, NEFL, NEFM, NEIL1, NELL2, NES, NEU1, NEUROD1, NEUROG1, NEUROG2, NFATC1, NFATC4, NFE2L2, NFKB1, NFKBIA, NGB, NGF, NGFR, NGLY1, NINJ2, NLGN1, NLRC4, NLRP1, NLRP3, NME1, NMNAT1, NMNAT2, NMNAT3, NOS1, NOS2, NOS3, NOTCH1, NOTCH3, NOTCH4, NPC1, NPC2, NPHP1, NPPA, NPPB, NPTX1, NPTX2, NPTXR, NPY, NPY1R, NQO1, NQO2, NR1H2, NR1H3, NR3C1, NR3C2, NR4A2, NRCAM, NRDC, NRF1, NRG1, NRG3, NRGN, NRIP1, NRN1, NRXN1, NRXN2, NRXN3, NTF3, NTF4, NTN1, NTRK1, NTRK2, NTRK3, NTS, NTSR1, NTSR2, NUCB1, NUCKS1, NUCLEOLIN, NUDT1, OBI1, OCIAD2, OCLN, ODC1, OGA, OGDH, OGG1, OGT, OLIG2, OLR1, OPA1, OPRD1, OPRK1, OPRL1, OPRM1, OPTN, OTC, OXT, P2RX4, P2RX6, P2RX7, P2RY1, P2RY12, P2RY2, P4HB, PABPC4, PADI2, PADI3, PAK1, PAK3, PANK1, PANK2, PARD3, PARK7, PARP1, PAWR, PC, PCDH11X, PCDH11Y, PCK1, PCNA, PCP4, PCSK1, PCSK1N, PCSK9, PDCD1, PDE4A, PDE4D, PDE5A, PDE7A, PDE7B, PDE8B, PDE9A, PDGFB, PDIA3, PDIA6, PDPK1, PDYN, PEA15, PEBP1, PECAM1, PEMT, PENK, PER2, PER3, PFKFB3, PGBD1, PGD, PGR, PGRMC1, PHYHD1, PI4K2A, PICALM, PID1, PIK3C3, PIK3CG, PIK3R1, PIN1, PIN4, PINK1, PIP, PITRM1, PKM, PKN1, PLA2G2A, PLA2G3, PLA2G4A, PLA2G5, PLA2G6, PLA2G7, PLAAT4, PLAT, PLAU, PLAUR, PLCD1, PLCG1, PLD1, PLD2, PLD3, PLG, PLK1, PLK2, PLP1, PLSCR1, PLTP, PLVAP, PLXNA4, PMCH, PMP22, PNMT, PNP, PNPLA6, POLB, POLG, PON1, PON2, PON3, POU2F1, POU2F2, PPARA, PPARD, PPARG, PPARGC1A, PPBP, PPIA, PPIB, PPID, PPIL2, PPP1CA, PPP1CB, PPP1CC, PPP1R10, PPP1R3A, PPP2CA, PPP2CB, PPP2R1A, PPP2R2B, PPP2R5C, PPP3CA, PPP3CB, PPP3R1, PPY, PRDX1, PRDX2, PRDX3, PRDX6, PREP, PREPL, PRKACA, PRKACB, PRKAR1B, PRKAR2A, PRKAR2B, PRKCA, PRKCE, PRKCG, PRKCI, PRKCQ, PRKCZ, PRKDC, PRKN, PRKRA, PRL, PRND, PRNP, PROC, PROCR, PROP1, PROS1, PRPF19, PRTN3, PRUNE2, PSCA, PSEN1, PSEN2, PSENEN, PSMB8, PSMB9, PSPH, PTCH1, PTEN, PTGDS, PTGER1, PTGER2, PTGER3, PTGER4, PTGES, PTGES2, PTGS1, PTGS2, PTK2, PTK2B, PTPA, PTPN1, PTPN21, PTPN5, PTPRC, PTX3, PVALB, PYCARD, PYY, PZP, QPCT, RAB11A, RAB29, RAB3A, RAB6A, RAB7A, RAC1, RACK1, RAD18, RAF1, RANBP9, RAPGEF3, RAPGEF4, RARB, RB1, RB1CC1, RBFOX3, RCAN1, REG1A, RELA, RELN, REN, REST, RETN, RGMA, RGN, RGS2, RGS4, RHBDF2, RHEB, RHO, RHOA, RIPK1, RIPK2, ROCK1, ROCK2, RORA, RPL10, RPL13, RPL24, RPS6, RPS6KB1, RPSA, RTN3, RTN4, RTN4R, RTN4RL2, RUNX1, RXRA, RYR2, RYR3, S100A1, S100A12, S100A2, S100A6, S100A7, S100A8, S100A9, S100B, S1PR5, SAA1, SAR1B, SCARB1, SCN1A, SCN8A, SDC1, SEL1L, SELE, SELENOM, SELENOP, SELENOS, SELL, SELP, SEMA3A, SERPINA1, SERPINA3, SERPINC1, SERPINE1, SERPINE2, SERPINF1, SERPINF2, SERPING1, SERPINI1, SERTAD1, SET, SETX, SFPQ, SFTPC, SFTPD, SGMS2, SGPL1, SH2B1, SH3BP5, SH3GL2, SH3GLB1, SH3KBP1, SH3PXD2A, SH3RF3, SHANK1, SHANK2, SHANK3, SHBG, SHC1, SHC3, SIAH1, SIGLEC8, SIGMAR1, SIM2, SIRPB1, SIRT1, SIRT2, SIRT3, SIRT4, SIRT6, SLC11A1, SLC11A2, SLC17A6, SLC17A7, SLC18A3, SLC1A1, SLC1A2, SLC1A3, SLC22A6, SLC24A4, SLC25A4, SLC26A4, SLC29A1, SLC2A1, SLC2A12, SLC2A14, SLC2A2, SLC2A3, SLC30A1, SLC30A3, SLC30A4, SLC30A5, SLC30A6, SLC30A7, SLC40A1, SLC4A1, SLC5A2, SLC5A4, SLC5A7, SLC6A2, SLC6A3, SLC6A4, SLC7A11, SLC8A1, SLC8A2, SLC8A3, SLCO4A1, SMAD2, SMAD3, SMOC2, SMPD1, SMPD2, SMPD3, SNAP25, SNCA, SNCB, SNCG, SNRNP70, SNX1, SNX12, SNX27, SNX3, SOAT1, SOD1, SOD2, SORBS2, SORBS3, SORCS1, SORCS2, SORCS3, SORL1, SORT1, SOS1, SOX2, SP1, SP3, SP4, SPAG16, SPARCL1, SPAST, SPHK1, SPHK2, SPI1, SPOCK1, SPON1, SPP1, SPPL2A, SPPL2B, SPTBN1, SPTLC1, SPTLC2, SRC, SRD5A1, SREBF1, SREBF2, SRF, SRI, SRPK2, SRR, SSH1, SST, SSTR4, SSTR5, ST13, ST8SIA1, STAR, STARD3, STARD6, STAT1, STAT3, STC1, STH, STIM1, STIM2, STK11, STMN1, STMN2, STUB1, STX1A, STXBP5, SUMO1, SUMO2, SV2A, SYK, SYN1, SYNJ1, SYNJ2, SYNPO, SYP, SYPL1, SYT1, SYT9, SYVN1, TACR2, TACR3, TAMALIN, TAP2, TARDBP, TBP, TBXA2R, TCF3, TCHH, TCN1, TCN2, TDO2, TET1, TF, TFAM, TFAP4, TFCP2, TFEB, TFPI, TFR2, TFRC, TGFB1, TGFB2, TGFBR1, TGFBR2, TGM1, TGM2, TH, THBS1, THBS4, THOP1, THRA, THRB, THY1, TIMP1, TIMP2, TIMP3, TIMP4, TJP1, TKT, TLR10, TLR2, TLR3, TLR4, TLR5, TLR8, TLR9, TMCC2, TMED10, TMEM106B, TMEM119, TMEM163, TMEM175, TMEM176B, TNC, TNF, TNFAIP1, TNFRSF10A, TNFRSF11B, TNFRSF1A, TNFRSF1B, TNFRSF21, TNFSF10, TNK1, TNMD, TOLLIP, TOMM40, TP53, TP73, TPH1, TPH2, TPI1, TPK1, TPM1, TPP1, TPT1, TRA2B, TRADD, TRAF2, TRAF6, TREM2, TREML2, TRH, TRIML2, TRIP4, TRPA1, TRPC4, TRPC4AP, TRPM2, TRPV1, TSC2, TSC22D3, TSHZ3, TSPO, TTBK1, TTBK2, TTC3, TTR, TXN, TXN2, TXNRD2, TYROBP, UBA1, UBB, UBE2E3, UBE2I, UBE2K, UBQLN1, UCHL1, UGCG, UNC5C, UQCRC1, USF1, USF2, UTP11, VAMP1, VASP, VCAM1, VCP, VDAC1, VDAC2, VDR, VEGFA, VGF, VIM, VIP, VLDLR, VPS26A, VPS35, VSNL1, WASF1, WASHC4, WASHC5, WASL, WNT3A, WNT5A, WT1, WWC1, WWOX, WWTR1, XBP1, XIAP, XPNPEP2, XRCC1, YWHAE, YWHAG, YWHAQ, YWHAZ, YY1, ZCWPW1, ZFHX3, ZNF224, ZNF703

Column: mmc1.xlsx-GGI_Network-Unnamed_0
Caption: Supplementary data 1
Genes (1444): A2M, ABAT, ABCA1, ABCA12, ABCA2, ABCA5, ABCA7, ABCB1, ABCC1, ABCC9, ABCG1, ABCG2, ABCG4, ABCG5, ABL1, ABO, ACAT1, ACAT2, ACE, ACHE, ACIN1, ACO1, ACO2, ACTA2, ADAM10, ADAM12, ADAM17, ADAM9, ADAMDEC1, ADAMTS1, ADAP1, ADCY1, ADCYAP1, ADIPOQ, ADIPOR1, ADK, ADNP, ADORA1, ADORA2A, ADRA2A, ADRA2B, ADRB1, ADRB2, AGER, AGPS, AGRN, AGT, AGTR1, AGTR2, AHCY, AHR, AHSG, AIF1, AIFM1, AK1, AKAP9, AKT1, AKT1S1, ALAS1, ALB, ALDH1A2, ALDH2, ALDH5A1, ALDOA, ALOX12, ALOX15, ALOX5, ALOX5AP, ALPL, AMBP, AMBRA1, ANG, ANGPT1, ANK1, ANK3, ANP32A, ANXA1, ANXA5, AOC3, APBA1, APBA2, APBA3, APBB1, APBB2, APBB3, APC, APCS, APEX1, APH1A, APH1B, APLP1, APLP2, APOA1, APOA4, APOA5, APOB, APOC1, APOC2, APOC3, APOC4, APOD, APOE, APP, AQP1, AQP4, AR, ARC, ARG1, ARG2, ARL6IP5, ARPC2, ARPC3, ARPP19, ARRB2, ARSA, ARTN, ASAH1, ASS1, ASTN2, ATF2, ATF3, ATF4, ATG5, ATP5F1A, ATP5PO, ATP6V1B2, ATP7A, ATP7B, AVP, AZU1, B2M, BACE1, BACE2, BAD, BAG5, BAIAP2, BAK1, BAX, BBC3, BCHE, BCL2, BCL2L1, BCL2L11, BCL2L2, BDKRB1, BDKRB2, BDNF, BECN1, BGLAP, BGN, BIN1, BLMH, BMAL1, BMAL2, BMP4, BMP6, BPTF, BRCA1, BSG, BTNL2, C1QA, C1R, C3, C4A, C4B, C4BPA, C5AR1, C9orf72, CA2, CA3, CACYBP, CALB1, CALCA, CALCOCO2, CALM3, CALR, CAMK1, CAMK2A, CAPN1, CAPN2, CARD8, CARTPT, CASK, CASP1, CASP12, CASP2, CASP3, CASP4, CASP5, CASP6, CASP7, CASP8, CASP9, CASS4, CAST, CAT, CAV1, CAV2, CAV3, CBL, CBS, CCDC88A, CCKAR, CCL15, CCL2, CCL3, CCL4, CCL5, CCL8, CCN2, CCNB1, CCNC, CCND1, CCNE1, CCNG1, CCR1, CCR2, CCR3, CCR4, CCR5, CCS, CD14, CD200R1, CD244, CD2AP, CD33, CD36, CD38, CD3D, CD4, CD40, CD40LG, CD5, CD59, CD74, CDC25A, CDC25B, CDC25C, CDC42, CDH2, CDH23, CDK1, CDK2, CDK4, CDK5, CDK5R1, CDK5RAP2, CDK7, CDK8, CDKN1A, CDKN1B, CDKN2A, CDNF, CEBPA, CEBPB, CEBPD, CETP, CFH, CFL1, CFLAR, CFTR, CH25H, CHAT, CHEK1, CHEK2, CHGA, CHI3L1, CHIT1, CHMP2A, CHMP2B, CHN1, CHRM1, CHRM2, CHRNA3, CHRNA4, CHRNA7, CHRNB2, CIB1, CIZ1, CKB, CLDN11, CLIC1, CLK1, CLN3, CLOCK, CLPTM1, CLSTN1, CLSTN3, CLU, CNP, CNR1, CNR2, CNTF, CNTN2, CNTN4, CNTNAP1, CNTNAP2, COL1A1, COL25A1, COL6A1, COMT, COPS5, CORT, COX4I1, COX5A, CP, CR1, CRAT, CREB1, CREBBP, CRH, CRHR1, CRMP1, CRP, CRTC1, CRYAB, CSF1, CSF1R, CSF2, CSF3, CSNK1D, CSNK2A2, CSPG4, CST3, CSTB, CTF1, CTH, CTNNB1, CTNND1, CTNND2, CTSB, CTSD, CTSG, CTSL, CTSS, CUTA, CX3CL1, CX3CR1, CXCL1, CXCL10, CXCL12, CXCL8, CXCL9, CXCR2, CXCR3, CXCR4, CYBB, CYCS, CYFIP2, CYP11A1, CYP19A1, CYP1A1, CYP27A1, CYP2C19, CYP2C9, CYP2D6, CYP2J2, CYP3A4, CYP46A1, CYP7B1, CYSLTR1, DAB1, DAPK1, DAPK3, DAXX, DBH, DBI, DBN1, DCN, DCX, DDAH1, DDB1, DDIT3, DDIT4, DDOST, DEFB1, DHCR24, DIO2, DKK1, DLG1, DLG3, DLG4, DLL1, DLST, DMD, DNAJB6, DNAJC5, DNM1, DNM1L, DNM2, DNMBP, DNMT1, DNMT3A, DNMT3B, DOCK8, DPP4, DPYSL2, DRD1, DRD2, DRD3, DRD4, DRD5, DTNBP1, DUSP22, DVL1, DVL2, DYRK1A, DYRK2, E2F1, ECE1, ECE2, EDN1, EDNRA, EDNRB, EEF1A1, EEF2, EEF2K, EFHD2, EFNA1, EGF, EGFR, EGR1, EIF2AK2, EIF2AK3, EIF2AK4, EIF4E, ELAVL4, ENO1, ENO2, ENPEP, ENPP2, ENSA, ENTPD2, EP300, EPG5, EPHA1, EPHA4, EPHB2, EPHX1, EPM2A, EPO, ERBB2, ERBB4, ERCC2, ERG, ERLIN2, ERN1, ESR1, ESR2, ETS2, F12, F2, F2RL1, F2RL3, F3, F5, F7, FAAH, FABP3, FADS2, FAS, FASLG, FBXO2, FCGR2B, FDPS, FEN1, FERMT2, FFAR1, FGA, FGF1, FGF2, FGF20, FGF9, FIS1, FKBP1A, FKBP4, FLOT1, FLT1, FMR1, FN1, FOCAD, FOS, FOXO3, FPR1, FPR2, FSHR, FTH1, FTMT, FURIN, FXN, FYN, FZD1, FZD5, FZD8, G6PD, GAB2, GABRA2, GAD1, GAD2, GAL, GALR2, GAP43, GAPDH, GAS6, GAS7, GATA1, GBA1, GC, GDF11, GDF15, GDNF, GFAP, GFRA1, GGA1, GGA3, GH1, GHRH, GIP, GJA1, GLI1, GLO1, GLP1R, GLS, GLS2, GLUL, GMFB, GNAI1, GNAS, GNB3, GNRH1, GPC1, GPHN, GPR3, GPR6, GPR84, GPRASP3, GPX1, GPX4, GRB14, GRB2, GRIA1, GRIA2, GRIA3, GRIK2, GRIN1, GRIN2A, GRIN2B, GRIN2C, GRIN2D, GRIN3A, GRK2, GRK5, GRM1, GRM2, GRM5, GRN, GRPR, GSAP, GSK3A, GSK3B, GSN, GSR, GSTM1, GSTM3, GSTO1, GSTP1, GUSB, H2AX, HADH, HAMP, HBB, HBG2, HCN1, HCRT, HCRTR1, HCRTR2, HDAC1, HDAC10, HDAC2, HDAC3, HDAC5, HDAC6, HDAC8, HDC, HEXB, HFE, HGF, HIF1A, HK1, HLA-A, HLA-DRA, HLA-DRB1, HLA-DRB5, HM13, HMBS, HMGA1, HMGB1, HMGCR, HMOX1, HMOX2, HNMT, HNRNPK, HOMER1, HOMER2, HOMER3, HOOK3, HP, HPRT1, HPSE, HPX, HRAS, HRH1, HRH2, HRH3, HSD11B1, HSD17B1, HSD17B10, HSF1, HSP90B1, HSPA1A, HSPA1L, HSPA2, HSPA5, HSPA8, HSPA9, HSPB1, HSPB6, HSPB8, HSPD1, HSPG2, HSPH1, HTR1A, HTR1B, HTR2A, HTR2C, HTR3A, HTR4, HTR6, HTRA2, HTT, IAPP, ICAM1, ICAM3, ICMT, IDE, IDO1, IFNG, IGF1, IGF1R, IGF2, IGF2R, IGFBP1, IGFBP2, IGFBP3, IGFBP7, IKBKB, IL10, IL10RA, IL11, IL12A, IL12B, IL13, IL15, IL16, IL17A, IL18, IL1A, IL1B, IL1R2, IL1RN, IL2, IL21, IL22, IL23R, IL24, IL33, IL33R, IL34, IL4, IL6, IL6R, IL6ST, INA, INPP5D, INPPL1, INS, INSR, IP6K3, IRAK1, IRAK4, IREB2, IRS1, IRS2, ITGB1, ITGB5, ITLN1, ITM2B, ITPKB, ITPR1, ITSN1, JAK2, JUN, KALRN, KAT2B, KAT5, KCNA3, KCNA4, KCNB1, KCNC1, KCNC4, KCND2, KCNIP3, KCNIP4, KCNJ10, KCNJ11, KCNN2, KCNQ1, KEAP1, KIF11, KIF5B, KISS1, KITLG, KL, KLC1, KLF2, KLK1, KLK6, KLK7, KLK8, KLKB1, KRAS, LAMA1, LAMP1, LAMP2, LCAT, LCK, LCN2, LDLR, LDOC1, LEP, LEPR, LGI3, LGMN, LHB, LHCGR, LIF, LIMK1, LIMK2, LINGO1, LIPA, LIPC, LIPG, LMNA, LNPEP, LOX, LOXL1, LPA, LPL, LRAT, LRP1, LRP10, LRP1B, LRP2, LRP5, LRP6, LRP8, LRPAP1, LRRK2, LRRTM3, LTA, LTF, LYZ, M6PR, MADD, MAOA, MAOB, MAP1B, MAP2, MAP2K1, MAP2K6, MAP3K14, MAP3K5, MAPK1, MAPK10, MAPK14, MAPK3, MAPK8, MAPK8IP1, MAPK9, MAPT, MARCKS, MARK1, MARK2, MARK4, MBP, MDK, MDM4, MED12, MEF2A, MEF2C, MELTF, MEOX2, MEP1B, MFGE8, MFN2, MGLL, MGMT, MIF, MKI67, MME, MMEL1, MMP1, MMP12, MMP13, MMP14, MMP2, MMP3, MMP7, MMP9, MOBP, MPL, MPO, MRC1, MRE11, MRTFA, MSMO1, MSN, MSR1, MSRA, MSRB1, MT-CO1, MT-ND1, MT-ND2, MT1F, MT1G, MT2A, MT3, MTHFD1L, MTHFR, MTNR1B, MTOR, MTR, MX1, MYC, MYD88, MYO18A, MYOCD, MZF1, NAE1, NAIP, NAPG, NAT8, NCAM1, NCF1, NCF2, NCSTN, NDRG2, NDRG4, NDUFA13, NDUFS3, NDUFS8, NDUFV2, NECTIN2, NEDD9, NEFH, NEFL, NEFM, NEIL1, NELL2, NES, NEU1, NEUROD1, NEUROG1, NEUROG2, NFATC1, NFATC4, NFE2L2, NFKB1, NFKBIA, NGB, NGF, NGFR, NINJ2, NLGN1, NLRC4, NLRP1, NLRP3, NME1, NMNAT1, NMNAT2, NMNAT3, NOS1, NOS2, NOS3, NOTCH1, NOTCH3, NOTCH4, NPC1, NPC2, NPPA, NPPB, NPTX1, NPTX2, NPTXR, NPY, NPY1R, NQO1, NQO2, NR1H2, NR1H3, NR3C1, NR3C2, NRCAM, NRDC, NRF1, NRG1, NRG3, NRGN, NRIP1, NRN1, NRXN1, NRXN2, NRXN3, NTF3, NTF4, NTN1, NTRK1, NTRK2, NTRK3, NTSR1, NTSR2, NUCLEOLIN, NUDT1, OCIAD2, OCLN, ODC1, OGA, OGG1, OGT, OLIG2, OLR1, OPA1, OPRD1, OPRK1, OPRL1, OPRM1, OPTN, OTC, OXT, P2RX4, P2RX6, P2RX7, P2RY1, P2RY12, P2RY2, P4HB, PABPC4, PAK1, PAK3, PANK1, PANK2, PARD3, PARK7, PARP1, PAWR, PC, PCK1, PCNA, PCSK1, PCSK1N, PCSK9, PDCD1, PDE4A, PDE4D, PDE5A, PDE7B, PDE8B, PDE9A, PDGFB, PDIA3, PDIA6, PDPK1, PDYN, PEA15, PEBP1, PECAM1, PEMT, PENK, PER2, PER3, PFKFB3, PGR, PGRMC1, PI4K2A, PICALM, PID1, PIK3C3, PIK3CG, PIK3R1, PIN1, PINK1, PIP, PKM, PKN1, PLA2G2A, PLA2G3, PLA2G4A, PLA2G5, PLA2G6, PLA2G7, PLAAT4, PLAT, PLAU, PLAUR, PLCD1, PLCG1, PLD1, PLD2, PLD3, PLG, PLK1, PLK2, PLP1, PLSCR1, PLTP, PLVAP, PLXNA4, PMCH, PMP22, PNMT, PNP, PNPLA6, POLB, POLG, PON1, PON2, PON3, POU2F2, PPARA, PPARD, PPARG, PPARGC1A, PPBP, PPIA, PPIB, PPID, PPIL2, PPP1CA, PPP1CB, PPP1CC, PPP2CA, PPP2CB, PPP2R1A, PPP2R2B, PPP2R5C, PPP3CA, PPP3CB, PPP3R1, PPY, PRDX1, PRDX2, PRDX3, PRDX6, PRKACA, PRKACB, PRKAR1B, PRKAR2A, PRKAR2B, PRKCA, PRKCE, PRKCG, PRKCI, PRKCQ, PRKCZ, PRKDC, PRKN, PRKRA, PRL, PRND, PRNP, PROC, PROCR, PROP1, PROS1, PRTN3, PRUNE2, PSEN1, PSEN2, PSENEN, PSMB8, PSMB9, PSPH, PTCH1, PTEN, PTGDS, PTGER1, PTGER2, PTGER3, PTGER4, PTGES, PTGES2, PTGS1, PTGS2, PTK2, PTK2B, PTPA, PTPN1, PTPRC, PTX3, PVALB, PYCARD, PYY, PZP, RAB11A, RAB29, RAB3A, RAB6A, RAB7A, RAC1, RACK1, RAF1, RANBP9, RAPGEF3, RAPGEF4, RARB, RB1, RB1CC1, RBFOX3, RCAN1, REG1A, RELA, RELN, REN, REST, RETN, RGMA, RGN, RGS2, RGS4, RHEB, RHO, RHOA, RIPK1, RIPK2, ROCK1, ROCK2, RORA, RPS6, RPS6KB1, RPSA, RTN3, RTN4, RTN4R, RTN4RL2, RUNX1, RXRA, RYR2, RYR3, S100A1, S100A12, S100A6, S100A7, S100A8, S100A9, S100B, S1PR5, SAA1, SCARB1, SCN1A, SCN8A, SDC1, SELE, SELENOM, SELENOP, SELENOS, SELL, SELP, SEMA3A, SERPINA1, SERPINA3, SERPINC1, SERPINE1, SERPINE2, SERPINF1, SERPINF2, SERPING1, SERTAD1, SET, SETX, SFTPC, SFTPD, SGMS2, SGPL1, SH2B1, SH3GL2, SH3GLB1, SH3KBP1, SH3RF3, SHANK1, SHANK2, SHANK3, SHC1, SHC3, SIAH1, SIGMAR1, SIM2, SIRPB1, SIRT1, SIRT2, SIRT3, SIRT4, SIRT6, SLC11A1, SLC11A2, SLC17A6, SLC17A7, SLC18A3, SLC1A1, SLC1A2, SLC1A3, SLC22A6, SLC25A4, SLC29A1, SLC2A1, SLC2A12, SLC2A2, SLC2A3, SLC30A1, SLC30A3, SLC30A4, SLC30A7, SLC40A1, SLC4A1, SLC5A7, SLC6A2, SLC6A3, SLC6A4, SLC7A11, SLC8A1, SLC8A2, SLC8A3, SMAD2, SMAD3, SMOC2, SMPD1, SMPD2, SMPD3, SNAP25, SNCA, SNCB, SNCG, SNX1, SNX12, SNX27, SNX3, SOAT1, SOD1, SOD2, SORBS2, SORBS3, SORCS3, SORL1, SORT1, SOS1, SOX2, SP1, SP3, SPAG16, SPARCL1, SPAST, SPHK1, SPHK2, SPI1, SPOCK1, SPP1, SPPL2A, SPPL2B, SPTBN1, SPTLC1, SPTLC2, SRC, SRD5A1, SREBF1, SREBF2, SRF, SRI, SRPK2, SRR, SST, SSTR4, SSTR5, ST13, ST8SIA1, STAR, STARD3, STAT1, STAT3, STC1, STIM1, STK11, STMN1, STMN2, STUB1, STX1A, STXBP5, SUMO1, SV2A, SYK, SYN1, SYNJ1, SYNJ2, SYNPO, SYP, SYPL1, SYT1, SYT9, TACR2, TACR3, TAMALIN, TAP2, TBP, TBXA2R, TCF3, TCN2, TF, TFAM, TFAP4, TFCP2, TFEB, TFPI, TFR2, TFRC, TGFB1, TGFB2, TGFBR1, TGFBR2, TGM2, TH, THBS1, THBS4, THRA, THRB, THY1, TIMP1, TIMP2, TIMP3, TIMP4, TJP1, TKT, TLR10, TLR2, TLR3, TLR4, TLR5, TLR8, TLR9, TMED10, TMEM106B, TMEM163, TNC, TNF, TNFAIP1, TNFRSF10A, TNFRSF11B, TNFRSF1A, TNFRSF1B, TNFRSF21, TNFSF10, TNK1, TNMD, TOLLIP, TP53, TP73, TPH1, TPH2, TPK1, TPM1, TPP1, TPT1, TRADD, TRAF2, TRAF6, TREM2, TREML2, TRH, TRIML2, TRIP4, TRPA1, TRPC4, TRPM2, TRPV1, TSC2, TSHZ3, TSPO, TTBK1, TTR, TXN, TXN2, TXNRD2, TYROBP, UBB, UBE2I, UBQLN1, UCHL1, UGCG, UNC5C, UQCRC1, USF1, USF2, UTP11, VAMP1, VASP, VCAM1, VCP, VDAC1, VDAC2, VDR, VEGFA, VGF, VIM, VIP, VLDLR, VPS26A, VPS35, WASF1, WASHC4, WASHC5, WASL, WNT3A, WNT5A, WT1, WWC1, WWOX, WWTR1, XBP1, XIAP, XRCC1, YWHAE, YWHAG, YWHAQ, YWHAZ, YY1, ZFHX3, ZNF703
